Gene lists read by software from the paper's tables and supplementary files (Rummagene). Names were converted to human gene symbols, whatever the organism studied; row order is not kept.

Genes (287): ABCC3 ABHD2 ACTB ACTG1 ADGRG1 ADORA3 AHI1 AHNAK ALDOA ANGPTL1 ANXA2 APLP2 APOBEC3G ARID5B ARL6IP5 ARPC1B ARPC2 ARPC5 ASPN ATF3 B2M BCAT1 BGN BIRC3 BTG1 C10orf105 C1QA C1QB C1QC C1S C2 C3 CADM1 CAMK1D CCL4 CCL5 CCR7 CD109 CD14 CD19 CD34 CD4 CD52 CD55 CD69 CD74 CD83 CD84 CD8A CFH CFL1 CLIC5 COL5A1 COL8A2 COMP CORO1A COTL1 CREB5 CREM CRTAC1 CST7 CSTB CTLA4 CTSW CX3CR1 CXCL12 CXCL13 CXCR4 CXCR5 CYRIA DAB2 DCN DERL3 DKK3 DNAJA1 DNAJB1 DPT DUSP1 DUSP4 EFHD2 EMP1 ENO1 ENTPD1 ERRFI1 F5 FBLN1 FBLN5 FGFBP2 FKBP11 FKBP2 FKBP5 FLNA FMOD FN1 FNDC3B FOLR2 FOS FOSB FOXP3 GAPDH GAS6 GBP2 GNLY GPNMB GPR183 GSN GZMA GZMB GZMH GZMK HBEGF HCST HDLBP HLA-A HLA-B HLA-C HLA-DPA1 HLA-DPB1 HLA-DQA1 HLA-DRA HLA-DRB1 HLA-DRB5 HSP90AA1 HSP90B1 HSPA1A HSPA1B HSPH1 HTRA1 IFI27 IFI30 IFI44L IFI6 IFITM3 IFNG IGF1 IKZF2 IKZF4 IL32 IL7R IRAG2 IRS2 ITGAL ITGAX ITGB2 ITGB5 ITGB8 ITGBL1 ITM2A ITM2C JUN JUNB JUND KDM6B KLRG1 LAPTM5 LCP1 LGALS3BP LGMN LILRB5 LITAF LMAN1 LOXL1 LTB LY6E LY9 MAF MAMDC2 MARCO MCOLN3 MDK MERTK MFAP5 MS4A1 MT2A MYADM MZB1 NAMPT NFKBID NKG7 NR3C1 NR4A1 NR4A2 NR4A3 NTN4 NUCB2 OGN PABPC1 PCSK6 PDCD1 PDGFRB PDGFRL PELI1 PFN1 PIP4K2A PKM PLAU PLEC PLEK PLPP3 PLTP PNRC1 PODN PRDX4 PRELP PRF1 PRG4 PTGFR PTPN13 REL RFTN1 RGS1 RGS2 RNASE1 RNF19A RPL11 RPL30 RPL34 RPL35A RPL37 RPL38 RPLP2 RPS12 RPS13 RPS21 RPS29 RPS6 RPS8 RRBP1 RUNX3 S100A10 S100A11 SAMD3 SAMD9L SARAF SC5D SDC1 SDC3 SDF2L1 SEC11C SEL1L SELL SERPINA1 SERPINF1 SERPING1 SFRP1 SFRP2 SH3BGRL3 SLAMF7 SLC2A3 SMIM14 SNX9 SPP1 SSR3 SSR4 STAT1 STK17B SYNE1 TGFBI TGFBR3 THBS4 TIGIT TIMP1 TIMP2 TIMP3 TMEM176A TMEM176B TMSB10 TMSB4X TNS1 TOX TOX2 TP53INP1 TPT1 TSHZ2 VCAN VIM VPS37B VSIG4 XBP1 YPEL5 YWHAB ZBTB10 ZEB2 ZFP36 ZFP36L1 ZNF331 ZNRF1
Column: NIHMS1524330-supplement-4.xlsx-Supplemental_Table_4-Unnamed_2
Caption: cells in the cluster and all other cells to select cluster marker genes (Methods, **Supplementary Table 4**)

Paper: PMC6602051
